Paper: PMC8897414
Source: Rummagene, which extracts columns of genes from supplementary tables. Genes are given as human symbols even where the study used another organism, and not in the table's order.

Column: 41525_2022_Article_286.nxml--Gene
Caption: of inheritance and the genotype/phenotype of the sequenced individuals as a first approach (Table **2**)  Variants prioritized using the WGS pipeline in the RP families of the discovery cohortCFAP20FAHD2AIGHMBP2aANKS1BASB1ATP2A1aCD163L1COL24A1FAM86B2FCER2FOXC1aMAP2K7MS4A4ANKX2-8NLRP6NPIPA1POGLUT1aSCINSLC34A2aTLCD5TRIB3TSHZ1aXPCaATN1aCHD6GPATCH11NTNG1ODF1OR5AC2PAK5PWP2SDHAaSLCO2A1aTRIML1WNK1aMAP4K3PKD2L1TAS1R1PCDHA1C9orf24CREB3IPPK
Genes (31): ANKS1B ASB1 CD163L1 CFAP20 CHD6 COL24A1 CREB3 FAHD2A FAM86B2 FCER2 GPATCH11 IPPK MAP2K7 MAP4K3 MS4A4A NKX2-8 NLRP6 NPIPA1 NTNG1 ODF1 OR5AC2 PAK5 PCDHA1 PKD2L1 PWP2 SCIN SPMIP6 TAS1R1 TLCD5 TRIB3 TRIML1
